Paper: PMC4928585
Source: Rummagene, which extracts columns of genes from supplementary tables. Genes are given as human symbols even where the study used another organism, and not in the table's order.

Column: v1.xml-Table_1-Gene
Genes (21): AMER1 ATRX BARD1 CTLA4 CUL3 ERBB4 EZH2 FANCC FGFR1 FOXP1 IDH1 IRS1 JAK3 KMT2C NF1 PARP1 PDCD1 PTCH1 RB1 RECQL4 SUZ12
